Paper: PMC4295111
Source: Rummagene, which extracts columns of genes from supplementary tables. Genes are given as human symbols even where the study used another organism, and not in the table's order.

Column: srep07819.nxml--Genes
Caption: for real-time PCR reaction, following manufacturer's protocol. Sequences of PCR primers were listed in **Table 1**  Primer sequences used for qRT-PCRNANOGCD133NOTCH1JAG1HES1MMP9GAPDH
Genes (7): GAPDH, PROM1, MMP9, HES1, NOTCH1, NANOG, JAG1
